Paper: PMC12475238
Source: Rummagene, which extracts columns of genes from supplementary tables. Genes are given as human symbols even where the study used another organism, and not in the table's order.

Column: 41467_2025_63338_MOESM1_ESM.pdf-6-Unnamed_0; 41467_2025_63338_MOESM1_ESM.pdf-6-Unnamed_7
Genes (7): SAFB PA2G4 AKAP8L ADNP CHAMP1 GTF2IRD2B HLTF

Column: 41467_2025_63338_MOESM7_ESM.xlsx-Fig3B-Unnamed_1; 41467_2025_63338_MOESM7_ESM.xlsx-FigS2D-Unnamed_2
Genes (8): HLTF ADNP AKAP8L SAFB2 PA2G4 SAFB GTF2IRD2B CHAMP1

Column: 41467_2025_63338_MOESM7_ESM.xlsx-Fig4L_barplot-Fig4L_Bar-plot_represents_the_expression_changes_log2_Fold_Change_between_the_two_conditions_with_or_without_AICAR_treatment
Genes (24): CD28 TNFRSF9 CD40 CTLA4 IL2RB CEACAM1 HLA-DRB1 CD86 TNFSF4 ADORA2A TNFSF9 TNFRSF12A TNFRSF18 LAG3 PDCD1 TNFRSF4 PDCD1LG2 LGALS3 TNFRSF14 CD27 CD276 CD200 CD274 PVR
